Source: Rummagene, which extracts columns of genes from supplementary tables. Genes are given as human symbols even where the study used another organism, and not in the table's order.

Genes (8): MEF2A, YY1, SRF, MEF2C, GATA3, GATA6, GATA4, GATA2
Column: NIHMS2219849-supplement-3.xlsx-Sheet1-Unnamed_5

Genes (70): RUNX2, GATA5, PAX6, HOXD3, HOXB3, SP1, SP4, TCF7L2, HOXA2, MEIS1, HOXD11, HOXD8, PBX1, HOXC10, JUND, PITX2, HOXB5, HOXA6, KLF5, MAX, SMAD2, HOXA9, MEIS2, RELA, TCF7, HOXA7, SP2, ARNT2, HOXC13, HOXB8, TEAD2, SP3, TBX5, HOXA4, NFKB2, HOXB6, FOXA2, HOXA5, FOXA1, MEIS3, HOXA1, HOXC4, HOXB4, HOXD9, FOSL2, KLF4, HIF1A, TEAD1, GATA4, HOXB7, SOX21, SOX2, HOXB1, NFKB1, HOXA3, MYC, SMAD5, NKX2-5, GATA6, SOX9, FOSL1, JUNB, HOXA10, HOXD4, HOXB13, TCF7L1, TEAD4, GATA2, KLF2, EPAS1
Column: NIHMS2219849-supplement-14.xlsx-Sheet1-Unnamed_4

Paper: PMC13760610
